Paper: PMC7173013
Source: Rummagene, which extracts columns of genes from supplementary tables. Genes are given as human symbols even where the study used another organism, and not in the table's order.

Column: main.nxml--Unnamed_0
Caption: yielded 5 genes/gene products within the KEGG pathway for cytokine and cytokine receptor interactions (**Table 5**)  PBMC cytokine–cytokine receptor interaction genes up-regulated by IFN (200 units, 8 h) selected via KEGG pathway generationIFNAR2IL1AIL1BIL10IL10RB
Genes (45): ANXA1 ANXA5 CCL19 CCL8 CREBBP CSF1 CXCL12 CXCL6 CXCR2 EDN1 FAS ICAM1 IFNAR2 IFNG IKBKB IL10 IL10RB IL16 IL1A IL1B IL2RA IL6 IL6R IRAK2 IRF9 ITGAL ITGB2 MAP3K13 MAPK14 NFKBIA PTGDR PTGS2 RAB5C SELP SMAD4 TGFB1 TGFB3 TGFBR1 TLR4 TLR6 TNF TNFRSF1A TNFSF13B VEGFA WWP1

Column: main.nxml--OFFICIAL_GENE_SYMBOL
Genes (5): IFNAR2 IL10 IL10RB IL1A IL1B
